Gene lists read by software from the paper's tables and supplementary files (Rummagene). Names were converted to human gene symbols, whatever the organism studied; row order is not kept.

Genes (8): CASP8 CASP9 FADD RBCK1 RIPK1 RNF31 SYK TBK1
Column: main.nxml--Protein
Caption: either of these molecules leads to embryonic or postnatal lethality in mice [102], [103] (**Table 1**)  Importance of molecules in programmed cell death pathways during developmentRIPK1RIPK1 (RHIM deletion)RIPK1 (D325A, uncleavable)RIPK3 (D161N, kinase dead)CASP8CASP8 (C362A or C362S, enzymatically dead)FADDFLIPCASP3/7TBK1CASP9HOIL-1HOIPSYK

Paper: PMC8405902
